Gene lists read by software from the paper's tables and supplementary files (Rummagene). Names were converted to human gene symbols, whatever the organism studied; row order is not kept.

Genes (10): C2, C12orf57, C7, C6, PLAC8, C9, C5, C3, C4A, SUPT20H
Column: ao6c06304_si_001.pdf-5-PNH_atoms; ao6c06304_si_001.pdf-6-PNH_atoms

Paper: PMC13736858
